Paper: PMC3784507
Source: Rummagene, which extracts columns of genes from supplementary tables. Genes are given as human symbols even where the study used another organism, and not in the table's order.

Column: pgen.1003809.pdf-1-Unnamed_7
Genes (9): INHA, SERPINE2, ITIH1, CLU, F5, HMCN1, INHBA, LRP1, VCAN
